Paper: PMC10607858
Source: Rummagene, which extracts columns of genes from supplementary tables. Genes are given as human symbols even where the study used another organism, and not in the table's order.

Column: ijms-24-15313.nxml--Gene
Caption: Real-Time PCR System (Applied Biosystems, Waltham, MA, USA) with the following primers and probes (**Table 2**)  Primers usedTAAR1ReverseProbeTAAR2TAAR5TAAR6TAAR8TAAR9HPRTRPS18
Genes (8): HPRT1, RPS18, TAAR1, TAAR9, TAAR5, TAAR6, TAAR2, TAAR8
